Paper: PMC10937407
Gene lists read by software from the paper's tables and supplementary files (Rummagene). Names were converted to human gene symbols, whatever the organism studied; row order is not kept.

Column: 41586_2024_7066_MOESM9_ESM.xlsx-Young-1_ATAC_result_FDR-Gene_Name; 41586_2024_7066_MOESM9_ESM.xlsx-Young-1_ATAC_result_slope-Gene_Name
Genes (1988): A2ML1, AARS1, AASS, ABCA1, ABCA12, ABCB5, ABCC1, ABCC3, ABCC6, ABCG1, ABCG8, ABHD12, ABHD8, ABI3, ABI3BP, ABL1, ABLIM1, ABO, ABR, ABRA, ABTB1, ACER2, ACO2, ACOT11, ACOT6, ACSL1, ACTL7B, ACTR3C, ACTRT2, ADAM23, ADAM8, ADAMTS8, ADAMTS9, ADAMTSL5, ADAP1, ADCY2, ADCY4, ADCY5, ADCYAP1R1, ADGRF1, ADGRL2, ADGRV1, ADORA1, ADORA3, ADRA2A, ADRB1, ADTRP, AFAP1L1, AFF2, AFF3, AGPAT3, AGR3, AGXT, AHDC1, AHR, AHRR, AJAP1, AK4, AK7, AKAP10, AKAP5, AKAP7, AKR1C2, AKTIP, ALDH3B2, ALOX12B, ALPK3, ALS2, AMBP, AMBRA1, AMMECR1, AMN1, AMPD3, ANG, ANK1, ANKDD1A, ANKFN1, ANKH, ANKMY1, ANKRD12, ANKRD22, ANKRD28, ANKRD31, ANKRD36B, ANKRD40, ANKRD46, ANKRD55, ANKRD63, ANO10, ANO6, ANOS1, ANXA11, ANXA4, AOAH, AP1B1, AP2A2, AP3M2, APBB2, APOA1, APOBEC1, APOBEC3A_B, APOBEC3B, APOBEC3C, AQP3, AQP5, ARAP2, ARAP3, ARGLU1, ARHGAP12, ARHGAP15, ARHGAP25, ARHGAP26, ARHGAP39, ARHGEF10L, ARHGEF16, ARHGEF28, ARHGEF3, ARID1B, ARID5B, ARIH1, ARK2N, ARL5B, ARRDC1, ARRDC2, ARRDC3, ARSB, ASAH1, ASB14, ASDURF, ASH2L, ASPG, ASPHD2, ASPRV1, ASTN2, ASXL2, ATAD3B, ATF7IP, ATL1, ATOH1, ATP10D, ATP11A, ATP1A4, ATP1B1, ATP2A3, ATP5MC3, ATP6AP2, ATP6V1A, ATP6V1B2, ATP6V1G3, ATR, ATXN1, ATXN7, ATXN7L1, AURKAIP1, AUTS2, AVPR2, AXL, AZIN2, B3GALNT1, B3GAT2, B3GNT2, B4GALNT1, B4GALT6, BAIAP2L1, BAIAP2L2, BARD1, BASP1, BAZ2A, BBS5, BBX, BCAR3, BCKDHA, BCKDHB, BCL2, BCL2L10, BCL2L14, BCOR, BDKRB2, BEGAIN, BET1, BHLHA9, BHLHE41, BICC1, BIRC3, BMERB1, BNIP1, BNIP2, BNIP3L, BNIP5, BRCC3, BRD1, BRD2, BRD3, BTBD3, BUB1B-PAK6, BUD13, C12orf57, C12orf76, C18orf54, C19orf12, C1QL1, C1QTNF1, C1RL, C1S, C1orf21, C20orf96, C2orf68, C5AR2, C6orf52, C8orf33, C8orf34, CA4, CA8, CABCOCO1, CABYR, CACHD1, CACNA2D1, CACNA2D4, CACNB4, CAD, CADPS2, CALHM2, CALM2, CALR, CAMK1G, CAMK2D, CAMSAP3, CAMTA1, CARD11, CARD8, CARNS1, CASP6, CASP8, CASQ2, CASR, CAST, CAT, CATSPERG, CATSPERZ, CBFA2T2, CBFA2T3, CBLB, CBX2, CC2D2B, CCDC12, CCDC171, CCDC175, CCDC188, CCDC196, CCDC6, CCDC68, CCDC8, CCDC90B, CCDC97, CCL19, CCL3L1, CCL4L2, CCN4, CCN6, CCNA1, CCNB3, CCND1, CCNG2, CCNI, CCNI2, CCNY, CCR4, CCR7, CCSER1, CCSER2, CCT7, CD109, CD200R1, CD247, CD27, CD28, CD2AP, CD34, CD80, CD86, CD8A, CD9, CD99L2, CDC42BPA, CDC42EP3, CDC50B, CDC7, CDH1, CDH13, CDH9, CDK12, CDK15, CDK18, CDK5R1, CDK6, CDKAL1, CDKL3, CDKN3, CDON, CDT1, CEACAM1, CEACAM19, CEACAM3, CEBPA, CELF2, CELF5, CELF6, CELSR1, CENPC, CENPVL3, CEP164, CEP192, CEP295, CEP68, CEP76, CEP85L, CERS4, CFAP161, CFAP206, CFAP20DC, CFAP299, CFAP45, CFDP1, CFL2, CGA, CHAC1, CHMP3, CHPF, CHRNA4, CHRNA9, CHRNE, CHST11, CHST8, CIC, CILP2, CISD3, CITED2, CLASP2, CLCN4, CLCN5, CLCN7, CLDN10, CLDN14, CLDN7, CLEC3B, CLIC4, CLIC6, CLINT1, CLPTM1L, CLRN1, CLTA, CMSS1, CMTM4, CMTM7, CMYA5, CNBP, CNDP2, CNGB1, CNR1, CNR2, CNTF, CNTN6, COA5, COA6, COBL, COL25A1, COL5A1, COMMD1, COMMD2, COMMD6, COMMD9, COQ2, CORO2A, CORO6, COX20, COX4I2, COX6B1, CP, CPA2, CPEB3, CPED1, CPNE3, CPSF6, CPT1A, CPT2, CPTP, CPVL, CR1L, CRBN, CREB3L2, CREB5, CREBBP, CRELD2, CRIM1, CRIP1, CRISP1, CRLF2, CRTAM, CSF1R, CSF2, CSF3R, CSHL1, CSNK1A1, CSRNP3, CST1, CST2, CSTPP1, CTBP1, CTDSPL, CTNNA1, CTNNAL1, CTNNB1, CTSA, CTSH, CTSL, CTTN, CTTNBP2, CTTNBP2NL, CUL4B, CUL5, CUX1, CWC27, CX3CL1, CXCR1, CXCR4, CXXC5, CYB5R3, CYP26A1, CYP27C1, CYP2C18, CYP2D7, CYP4F22, CYP4V2, CYREN, CYRIB, DAAM1, DAB1, DAPP1, DBI, DCAF12L2, DCAF5, DCN, DCTD, DCTN6, DCUN1D4, DDHD1, DDIT4, DDX10, DDX31, DDX3X, DDX43, DDX53, DDX6, DEDD2, DEGS2, DENND1A, DENND3, DENND4A, DEXI, DGKI, DHX15, DIDO1, DIPK1A, DISP3, DLD, DLEC1, DLG4, DLGAP4, DLL4, DLST, DMAC2, DMD, DMRT3, DMRTA2, DMRTB1, DNAH1, DNAH17, DNAJC5, DNASE1L2, DNHD1, DNMT1, DNMT3A, DNMT3B, DNTT, DOCK10, DOCK11, DOCK5, DOCK9, DPEP2, DPH7, DPPA2, DPYSL2, DPYSL3, DPYSL4, DRAXIN, DRC4, DRD4, DRD5, DSC3, DSG2, DST, DSTYK, DTHD1, DUSP10, DUSP14, DUSP22, DUSP4, DUSP6, DYRK1A, DYRK3, E2F3, E2F8, EBF1, EBF2, EBP, ECE1, ECEL1, ECHDC1, ECI1, EDAR, EDDM3B, EDIL3, EEA1, EED, EEIG2, EFEMP1, EFHB, EFHC2, EFHD2, EFNB2, EGLN3, EHBP1, EHMT1, EID1, EIF2S2, EIF5, ELAVL1, ELAVL4, ELF1, ELK3, ELMO1, EMB, EMILIN2, EML4, EN1, ENG, ENHO, ENTREP1, EOGT, EPAS1, EPB41L1, EPB41L3, EPB41L5, EPHB1, EPHB6, EPOP, EPS15, EPS15L1, EPS8L1, EPS8L3, EPSTI1, ERBIN, ERC1, ERCC6L, ERI2, ERMP1, ESD, ESM1, ESRRG, ETS1, ETV5, ETV7, EVL, EXD3, EXOC1, EXOC6, EXOC6B, EXOSC4, EXT1, EYA1, EZH1, F12, F13A1, F3, FABP3, FABP6, FAF1, FAM107B, FAM110A, FAM110B, FAM117A, FAM133A, FAM135A, FAM162A, FAM177A1, FAM187B, FAM193A, FAM204A, FAM220A, FAM222B, FAM234A, FAM53A, FAM8A1, FAM90A26, FANCC, FANCE, FAP, FAR2, FASLG, FBLIM1, FBN2, FBXL3, FBXO38, FBXO48, FBXW11, FCRL2, FCRL5, FCRLA, FDX1, FER1L5, FERMT1, FEZ2, FFAR2, FGD3, FGF13, FGF18, FGF3, FGF5, FGFR2, FGL1, FGL2, FHIP2A, FHL3, FHOD3, FIG4, FIMP1, FKBP6, FLI1, FLNB, FLT1, FMC1, FMN1, FMNL1, FN3KRP, FNDC3B, FNDC5, FNIP2, FOLH1, FOSL2, FOXH1, FOXN3, FOXO3, FOXP1, FRMD4A, FRMPD2, FRS3, FRY, FTH1, FTHL17, FXN, FXYD6, FYN, FZD6, FZD7, GABPA, GAGE1, GAL3ST2, GALNT2, GALR1, GAMT, GAS7, GBE1, GBX1, GCA, GCAT, GCOM1, GDF10, GDF15, GET1, GFI1, GFOD1, GGA2, GGA3, GGACT, GGTA1, GJA3, GLCE, GLI2, GLIPR2, GLYATL2, GMDS, GMEB2, GML, GMNN, GNAI1, GNAI2, GNAQ, GNAT2, GNG2, GNG8, GOLGA1, GOLGA4, GOLGA7B, GORASP2, GOSR2, GOT2, GP9, GPA33, GPBP1, GPC1, GPCPD1, GPHB5, GPI, GPM6A, GPNMB, GPR12, GPR132, GPR171, GPR180, GPR34, GPR35, GPR63, GPR88, GPRIN3, GRAMD1C, GRAMD2B, GRAMD4, GRB10, GRB2, GREB1L, GRHL3, GRHPR, GRIA2, GRID2IP, GRK3, GRK4, GRK7, GRM2, GRP, GRSF1, GSC, GSS, GSTA4, GSTM3, GTF2A1, GTF2H5, GTF2IRD2B, GYG1, GYPB, H1-10, H2AC1, H2BC11, H4C11, H6PD, HAAO, HAPSTR1, HAS2, HAUS7, HAUS8, HBEGF, HBP1, HBQ1, HBS1L, HCRTR1, HDAC9, HEATR3, HECA, HECW2, HERPUD1, HES7, HGSNAT, HHEX, HHIP, HIBCH, HIF3A, HIPK3, HIVEP3, HLA-F, HLCS, HMBOX1, HMOX1, HMSD, HNF1B, HNF4G, HNRNPD, HNRNPH1, HNRNPL, HOMER3, HOOK2, HOXA5, HOXD3, HPCA, HPCAL1, HPR, HRAS, HRC, HS3ST2, HS3ST3A1, HSBP1, HSD17B7, HSDL2, HSPA4L, HSPB1, HSPBAP1, HTD2, IBA57, ICAM2, ICAM5, ICE1, ID1, IDH3B, IDO2, IDS, IER2, IER5L, IFFO2, IFNA1, IFNAR2, IFNE, IFNGR2, IFT140, IFT27, IGF1R, IGF2BP2, IGSF10, IGSF23, IKBKB, IKZF1, IL11RA, IL13, IL17D, IL17RA, IL1R1, IL1RAPL1, IL21R, IL23R, IL36A, IL3RA, ILDR2, IMPDH1, ING5, INKA2, INPP4A, INPP4B, INPP5D, INSL6, INTS10, INTS6, INTS9, INTU, INVS, IP6K2, IQGAP2, IRAK2, IRAK3, IRF1, IRS1, IRS2, ISOC2, ITGA2, ITGA4, ITGA9, ITGB1, ITGB2, ITPR1, JAM3, JAML, JARID2, JCAD, JPH1, JPH2, KANSL2, KAT6B, KAZN, KBTBD7, KCNA5, KCNA6, KCNB1, KCNF1, KCNG1, KCNH2, KCNH8, KCNJ15, KCNK10, KCNK9, KCNS1, KDELR2, KDM4C, KIAA0513, KIAA0930, KIAA1217, KIAA1549, KIAA1549L, KIAA1614, KIF13B, KIF25, KIF2A, KIF5A, KIF5B, KIF5C, KIN, KIRREL1, KITLG, KIZ, KLC2, KLF13, KLF6, KLF9, KLHL1, KLHL14, KLHL29, KLHL3, KLHL5, KMT5B, KPNA1, KRT85, KRTAP19-8, KRTAP5-8, KRTCAP2, LARP4B, LARS1, LBHD2, LBR, LCA5L, LCN8, LCP1, LCP2, LEFTY2, LGI4, LGMN, LHFPL2, LHFPL6, LIMA1, LIMCH1, LINC02210-CRHR1, LINGO1, LIX1L, LLPH, LMNA, LMO2, LMX1A, LONRF1, LPAR1, LPAR3, LPAR5, LPIN1, LPIN2, LRCH3, LRFN2, LRFN5, LRMDA, LRP8, LRPPRC, LRRC71, LRRC74A, LRRC8B, LRRC8D, LRRFIP1, LRRK1, LRRN1, LRRTM3, LRSAM1, LSM10, LSM5, LTB4R, LTBP1, LY6G5C, LY6K, LY75, LY96, LYVE1, LYZL1, LZTS2, MACF1, MACROD1, MACROD2, MAF, MAFA, MAGEA1, MAGI3, MAGIX, MANBAL, MANF, MAP1B, MAP1LC3B, MAP1LC3B2, MAP3K8, MAP4, MAP4K3, MAP4K4, MAPK3, MAPK6, MAPK9, MAPKAP1, MAPKAPK2, MARCHF3, MARCHF5, MARK2, MARK4, MATK, MAX, MBL2, MBLAC2, MBOAT1, MBP, MC4R, MCAM, MCM2, MCPH1, MCU, MCUB, MDGA2, MDM4, MDN1, ME1, ME3, MECOM, MED1, MED12L, MED13L, MED16, MED6, MEF2C, MEGF11, MEIS3, METTL21A, METTL9, MEX3A, MFHAS1, MFNG, MGAT1, MGAT4A, MGAT5, MIB2, MICAL2, MICAL3, MICU1, MID1, MINDY3, MINK1, MIXL1, MLLT10, MLXIP, MMP13, MMP23B, MMRN1, MNS1, MNT, MOB2, MOCS2, MOCS3, MOGAT2, MOSMO, MOXD1, MPHOSPH6, MPP7, MPPE1, MPZL1, MRAP2, MRPL1, MRPL42, MRTFB, MS4A15, MSMO1, MSR1, MTA1, MTAP, MTDH, MTERF3, MTFR1, MTHFR, MTMR4, MTMR9, MTSS1, MUC12, MUC4, MXRA8, MYADM, MYEOV, MYH13, MYH3, MYH9, MYL4, MYLIP, MYLK, MYLK3, MYLK4, MYO19, MYO1E, MYOF, MYSM1, N4BP1, N4BP2, N4BP3, NAA30, NAA50, NAALADL2, NACC2, NAP1L1, NAPG, NAPSA, NAV1, NAV2, NBAS, NCK2, NCKAP5L, NCOA6, NCOR2, NDUFA12, NDUFAF5, NDUFAF6, NDUFAF7, NDUFB9, NDUFS5, NECTIN1, NEDD4, NEDD9, NEFH, NEIL2, NEK6, NEMP2, NEUROD1, NFATC2, NFE2, NFIB, NFIC, NFKB2, NFKBIZ, NFXL1, NFYB, NHS, NIBAN2, NINJ1, NIPSNAP1, NKAIN2, NKX2-5, NKX2-6, NLGN1, NLK, NOBOX, NOC4L, NOS3, NOTCH3, NPAS2, NPBWR2, NPC1, NPFFR1, NPLOC4, NPRL3, NPY, NR1H2, NR2E1, NR2E3, NRARP, NRIP1, NRXN2, NSG2, NSMAF, NT5C2, NTN1, NUBP1, NUGGC, NUP160, NUP210, NUP214, NUP54, NUP98, NXPE2, NXPH4, NYNRIN, OAT, OAZ2, OBI1, OGDHL, OGFRL1, ONECUT2, ONECUT3, OOSP1, OPN3, OR10G7, OR13A1, OR13G1, OR1E2, OR4D1, ORAI1, ORAI2, ORM1, OSBPL6, OSM, OTOA, OTUB1, OXCT2, OXER1, OXSM, P2RY8, PACRGL, PACS1, PADI2, PAIP2B, PALLD, PANK2, PAPLN, PAPOLA, PARL, PARP11, PARP12, PARVB, PAX2, PBDC1, PBX3, PBX4, PCDH10, PCDH7, PCDHGA1, PCGF1, PCLO, PCMTD2, PCNX2, PCSK5, PCSK6, PDCD1LG2, PDE1A, PDE1C, PDE4B, PDE4D, PDE4DIP, PDE8A, PDE9A, PDGFB, PDGFC, PDGFD, PDLIM1, PDP1, PDS5B, PDXK, PDZK1IP1, PEF1, PEX14, PEX39, PFKFB3, PGBD5, PGLYRP2, PHACTR1, PHACTR2, PHC2, PHF2, PHF20, PHKA1, PHLDB1, PHLPP1, PHTF2, PIGG, PIGH, PIGS, PIK3C3, PIK3R1, PIK3R6, PIN4, PISD, PITPNC1, PITPNM2, PKIA, PKP4, PLA1A, PLA2G4C, PLAAT2, PLAC8L1, PLAGL1, PLB1, PLCD1, PLCG2, PLCH1, PLCL2, PLD3, PLEK, PLEKHA5, PLEKHH1, PLSCR2, PLXDC2, PLXNA1, PLXNB1, PLXNC1, PMF1, PNLDC1, PNPLA7, POC1B-GALNT4, POC5, POLR2D, POLRMT, POMP, POMT1, PON2, POP1, POU2AF3, POU2F1, PPARGC1B, PPCDC, PPFIA4, PPIF, PPIG, PPL, PPM1H, PPM1J, PPM1L, PPP1CC, PPP1R11, PPP1R13B, PPP1R17, PPP1R21, PPP1R3B, PPP1R3E, PPP2R2C, PPP2R3C, PPP2R5C, PPP3CA, PRAG1, PRDM10, PRDM11, PRDM14, PREPL, PREX1, PREX2, PRF1, PRICKLE1, PRKAR2A, PRKCB, PRKCE, PRKCH, PRKCQ, PRKX, PROCA1, PROM1, PROS1, PROSER2, PRPF4, PRR13, PRR23E, PRR5, PRR5L, PRRT1B, PRSS23, PRSS50, PRTFDC1, PRXL2C, PSD2, PSKH2, PSMB3, PSMD6, PSPC1, PSTPIP1, PTAFR, PTCHD1, PTF1A, PTGDR, PTGES, PTGS1, PTK2, PTMA, PTOV1, PTP4A2, PTPN1, PTPN14, PTPRD, PTPRF, PTPRJ, PTTG1, PTTG2, PURG, QRFP, QTGAL, R3HDM4, RAB11FIP3, RAB14, RAB18, RAB22A, RAB31, RAB32, RAB3B, RAB5C, RABGAP1L, RABGEF1, RAC1, RAD18, RAD51AP2, RAD51B, RAD54B, RAI1, RALGAPA2, RANBP6, RAP1B, RAP1GAP2, RAPGEF1, RAPGEF2, RAPGEF5, RASA2, RASA3, RASAL2, RASD2, RASGEF1A, RAVER2, RAX, RBBP7, RBBP8, RBM12, RBM33, RBMS1, RBX1, RCCD1, RCSD1, RD3, RECQL, REEP4, RELT, RFESD, RFLNB, RFX4, RGL1, RGS14, RGS6, RGS9, RHOG, RHOH, RIMBP2, RIN2, RIPOR1, RIPOR2, RLN2, RMND5A, RNASET2, RNF126, RNF13, RNF135, RNF138, RNF144A, RNF2, RNF207, RNF212, RNF216, RNF44, RNF6, RNF8, ROM1, ROPN1, RORA, RP1, RPAP2, RPH3A, RPL23, RPL9, RPS3, RPS6KA2, RPSA2, RPUSD2, RRAGC, RREB1, RRM1, RRM2, RRP15, RSPH1, RSPO3, RTF2, RTP5, RUNX2, RUNX3, RWDD3, RWDD4, RXFP1, RXFP4, RXRA, RXRG, RYK, S100A7, SACK1C, SALL3, SAMD11, SAMD4A, SAMD5, SAMM50, SAP30, SAPCD2, SARNP, SBK3, SCAMP4, SCAND3, SCARA3, SCARB1, SCD5, SCHIP1, SCIMP, SCLT1, SCLY, SCMH1, SCML1, SCN3A, SCN9A, SDHB, SEL1L, SELENON, SELPLG, SEMA4A, SEPTIN1, SEPTIN10, SEPTIN11, SEPTIN3, SEPTIN9, SERINC5, SERPINE1, SERPINE3, SETD5, SETMAR, SEZ6, SGPP2, SH2B1, SH2D1A, SH2D4B, SH2D6, SH3BGRL, SH3BGRL3, SH3BP5, SH3PXD2A, SH3RF2, SH3TC1, SHANK2, SHB, SHISA3, SHISA7, SHISAL1, SHISAL2A, SHPRH, SHROOM4, SHTN1, SIAH3, SIGLEC8, SIL1, SIMC1, SIPA1L1, SIPA1L3, SIX1, SKAP2, SLC12A5, SLC12A7, SLC15A3, SLC16A2, SLC16A7, SLC16A8, SLC17A4, SLC17A9, SLC18A1, SLC18A2, SLC1A5, SLC22A11, SLC22A16, SLC22A7, SLC25A13, SLC25A39, SLC26A7, SLC29A4, SLC2A3, SLC2A4, SLC2A4RG, SLC2A7, SLC2A8, SLC30A3, SLC30A5, SLC32A1, SLC35A5, SLC35E2B, SLC38A11, SLC38A12, SLC38A3, SLC39A10, SLC39A2, SLC40A1, SLC45A3, SLC45A4, SLC46A2, SLC4A8, SLC52A3, SLC5A10, SLC60A2, SLC6A11, SLC6A2, SLC71A1, SLC7A8, SLC8A1, SLC8A3, SLC9A1, SLC9A6, SLC9D1, SLCO5A1, SLFN12L, SLX4IP, SMAD3, SMAD7, SMAD9, SMARCA5, SMARCAD1, SMCO1, SMCO2, SMIM19, SMIM23, SMIM43, SMOX, SMPDL3A, SMTN, SMUG1, SMURF2, SMYD2, SMYD3, SNAI2, SNTB1, SNX10, SNX11, SNX16, SNX29, SNX30, SNX8, SOCS5, SORCS1, SORL1, SOX4, SP100, SP3, SPACA1, SPAG6, SPATA31D1, SPATC1, SPEF1, SPEF2, SPIN3, SPIN4, SPINK6, SPINK7, SPON1, SPOPL, SPR, SPRED2, SPRY3, SPSB1, SPTAN1, SPTBN4, SRARP, SRC, SREBF1, SRI, SRSF3, SRSF5, SRSF6, SS18, SSPN, SSR1, SSR2, SST, SSTR2, ST14, ST18, ST3GAL4, ST6GAL1, ST6GALNAC3, ST8SIA4, ST8SIA6, STAG1, STARD3NL, STARD8, STAT5A, STAT5B, STAT6, STIM2, STING1, STK31, STK33, STMN1, STMND1, STRIP2, STRIT1, STT3B, STX17, STXBP6, STYK1, SUMF1, SUN2, SUPT20HL1, SVIL, SYCP2, SYCP2L, SYNDIG1, SYT1, SYT4, SYTL2, TAB2, TAGAP, TAL1, TAOK3, TARM1, TATDN3, TBC1D1, TBC1D12, TBC1D14, TBC1D20, TBC1D22A, TBC1D5, TBL1X, TBL2, TBPL1, TBPL2, TBR1, TBXAS1, TCEANC, TCF15, TCF4, TCIM, TEAD3, TEC, TECPR1, TEDC1, TEF, TENT4B, TENT5A, TENT5B, TESPA1, TET3, TEX101, TEX14, TEX2, TEX22, TEX44, TEX51, TFCP2L1, TFDP1, TFPI, TGFB1I1, TGFBR2, TGFBR3, TGM6, THADA, THAP12, THEM4, THEMIS2, THOC1, THRAP3, TIAM1, TIMM8B, TIMP3, TJP3, TLE3, TLE4, TLL2, TLR4, TM6SF1, TM9SF3, TMEM108, TMEM114, TMEM116, TMEM126B, TMEM132B, TMEM132E, TMEM144, TMEM161A, TMEM161B, TMEM165, TMEM17, TMEM176B, TMEM177, TMEM204, TMEM222, TMEM40, TMEM41B, TMEM45B, TMEM70, TMEM72, TMEM74, TMEM87B, TMEM8B, TMIGD2, TMLHE, TMPRSS9, TMTC2, TMTC4, TMX4, TNFAIP3, TNFAIP8, TNFRSF10B, TNFRSF12A, TNFSF18, TNIK, TNK2, TNNT2, TNP1, TNR, TOB1, TOLLIP, TOP1MT, TOX2, TP53BP1, TPCN1, TPD52, TPH2, TPPP3, TRAF3IP2, TRAK1, TRAK2, TRAP1, TRAPPC10, TRAPPC4, TRDMT1, TRERF1, TRIB1, TRIM2, TRIM22, TRIM24, TRIM32, TRIM36, TRIM6-TRIM34, TRIO, TRIOBP, TRIP13, TRMU, TRPM2, TRPM5, TRPM6, TRPS1, TSHZ2, TSKS, TSLIG1, TSPAN14, TSPAN2, TSPAN9, TSPOAP1, TSPYL5, TSTD2, TTBK2, TTC1, TTC14, TTC19, TTC39B, TTC39C, TTC7B, TTI1, TTLL11, TTLL5, TTLL9, TTPA, TTPAL, TUBA1B, TUBA1C, TUBB2A, TUBB4B, TUBB8, TUT1, TXLNB, TXNRD3, TYW5, UBALD2, UBE2I, UBE2V1, UBN2, UCHL5, UCK2, UCN2, UCP2, UGP2, UHRF1, UMODL1, UPF2, UQCC1, UQCRHL, URI1, USB1, USP7, USP8, USPL1, UST, UTP11, UTP14A, UTP4, UTRN, VAMP4, VAMP7, VASH2, VAX1, VEZT, VGLL4, VPS37D, VSIG10L2, VTA1, VWA3A, WBP1L, WDR27, WDR47, WDR72, WDR88, WIPF3, WNT10A, WNT16, WNT3, WNT3A, WNT7A, WNT7B, WSB1, WTIP, WWOX, WWTR1, XCL2, XKR3, XKR6, XPO4, XRCC1, XRCC2, XXYLT1, YAE1, YAP1, YIPF4, YJEFN3, YWHAZ, YY1, ZBTB10, ZBTB11, ZBTB16, ZBTB17, ZBTB32, ZBTB43, ZBTB47, ZBTB8A, ZC2HC1B, ZC3H12C, ZC3H18, ZCCHC2, ZCCHC7, ZDHHC18, ZDHHC7, ZFAND5, ZFAND6, ZFC3H1, ZFHX3, ZFP37, ZFP57, ZFP90, ZFPM2, ZFYVE21, ZFYVE28, ZFYVE9, ZMIZ2, ZNF181, ZNF184, ZNF195, ZNF202, ZNF236, ZNF264, ZNF292, ZNF316, ZNF318, ZNF32, ZNF326, ZNF329, ZNF341, ZNF407, ZNF423, ZNF43, ZNF439, ZNF462, ZNF483, ZNF492, ZNF500, ZNF506, ZNF557, ZNF608, ZNF609, ZNF621, ZNF629, ZNF644, ZNF646, ZNF664, ZNF668, ZNF671, ZNF681, ZNF703, ZNF718, ZNF750, ZNF75D, ZNF778, ZNF792, ZNF880, ZNRF2, ZSCAN26, ZSCAN30, ZSWIM6, ZSWIM7, ZXDA

Column: 41586_2024_7066_MOESM9_ESM.xlsx-Young-1_gene_result_FDR-Unnamed_0; 41586_2024_7066_MOESM9_ESM.xlsx-Young-1_gene_result_slope-Unnamed_0
Genes (18): CGGBP1, EBF1, ELMO1, FYN, H3-3A, HBB, MME, PPP2R3A, PRKCSH, PRKG1, RPS12, SELENOM, SLX4, TOP2A, TYMS, YPEL5, ZNF385D, ZNF804A
